Paper: PMC7394359
Source: Rummagene, which extracts columns of genes from supplementary tables. Genes are given as human symbols even where the study used another organism, and not in the table's order.

Column: mSystems.00502-20-st004.docx-0-Gene
Genes (18): COMMD10, CATSPERZ, LRRC49, GPR137, BRI3BP, ARL5B, ANKRD33, PARM1, ZNF138, RRP12, HNRNPA3, TEFM, TAF3, HAND2, ITLN2, MT4, HEY1, KCNK4

Column: mSystems.00502-20-st003.xlsx-Summary-Unnamed_3
Genes (17): TLR5, IL5RA, CXCL8, TLR6, MYD88, TLR4, TLR2, TLR1, IL10, TLR9, MBL2, IL4, TLR3, TIRAP, IL1RN, IL5, IL6
